Source: Rummagene, which extracts columns of genes from supplementary tables. Genes are given as human symbols even where the study used another organism, and not in the table's order.

Genes (5): CYP4Z1 NAP1L2 SIGLEC5 CRACR2A OR13C8
Column: main.nxml--Gene_symbol
Caption: of only five protein coding genes at a fold change of greater than 1.3 (**Table 1**)  Altered coding gene expression in HMVEC treated with niacinEFCAB4BNAP1L2OR13C8SIGLEC5CYP4Z1

Paper: PMC4752733
